Source: Rummagene, which extracts columns of genes from supplementary tables. Genes are given as human symbols even where the study used another organism, and not in the table's order.

Genes (135): ABCB11, ABCC3, ACAA2, ACAT1, ACOX1, ACSL1, ACSL5, ACSM1, ADH4, AGPAT2, AHCY, AKR1D1, ALB, ALDH1A1, ALDH1L1, ALDH2, ALDH8A1, ASS1, ATP2A2, ATP5F1C, ATP5PD, BHMT, BSG, C3, CAT, CBR1, CCS, CCT4, CD81, CLTC, CMAS, CNBP, COMT, CPS1, CPT1A, CROT, CYP2E1, CYP46A1, DAGLB, DHCR7, EEF2, EHHADH, ENO1, ETFDH, ETHE1, FAAH, FAH, FASN, FBP1, FMO3, FTCD, FTH1, GAMT, GCDH, GCKR, GLUL, GNAI2, GNPNAT1, GOT2, GPAM, GPD1, GPD1L, GSTP1, HACL1, HADH, HADHB, HGD, HMGCS2, HMOX2, HNF4A, HPN, HSD17B6, IDH1, IDH2, IQGAP2, KMO, KYAT3, LDHA, LONP1, LSS, M6PR, MACROD1, MAOB, MAT1A, MCAT, MCCC1, MDH1, MDH2, MECR, MGLL, MTHFD1, NDUFS1, NDUFS7, NDUFV1, PC, PCCA, PDZK1, PEBP1, PEMT, PITPNB, PLSCR1, PON1, PRDX1, PRDX6, PTDSS1, RACK1, RGN, RHOA, SCP2, SDHA, SDS, SELENBP1, SHMT1, SLC25A10, SLC25A15, SLC25A20, SLC25A5, SLC27A2, SLC27A5, SLC29A1, SLC39A14, SORD, STEAP4, SUOX, TF, TPI1, TUBA4A, TUBB2A, UGDH, UGT1A1, UGT1A6, UPB1, VCP, WRNIP1, XYLB
Column: 41598_2017_2159_MOESM3_ESM.xls-Supplementary_table_5-Unnamed_1
Caption: three pairs of WT and Zdhhc13-deficient mice (mascot score ≥25, p < 0.05, Table **S1**)  Supplementary table 1, Supplementary table 2, Supplementary table 3, Supplementary table 4, Supplementary table 5, Supplementary table 6

Genes (18): ALDH3A2, C3, CAT, CYP2E1, FAAH, FBP1, FTH1, IDH1, LDHA, LONP1, MAOB, NDUFS1, PPIA, PRDX1, RACK1, RHOA, SLC25A10, TRAP1
Column: 41598_2017_2159_MOESM3_ESM.xls-Supplementary_table_6-Unnamed_1

Paper: PMC5438363
